Paper: PMC10746608 (part 8 of 37)
Source: Rummagene, which extracts columns of genes from supplementary tables. Genes are given as human symbols even where the study used another organism, and not in the table's order.

Column: 427_2023_709_MOESM4_ESM.xlsx-KLF4_Targets_Enrichment-Unnamed_136
Caption: goal, we first performed enrichment analyses on the lists of the known targets of **4**  Supplemental data file 4. GO analyses of TFs KLF4, MITF, NR3C1, and SOX2. (XLSX 2673 kb)
Genes (38): ADAM19, ANAPC2, ASCL1, BCAR1, CCNE1, CHMP7, DNAJC6, ECHS1, FARP2, FYN, GATAD2A, GFRA2, GPC1, GSTP1, GTF2H1, H2BC14, HDAC5, HSP90AA1, HSPA1A, IGFBP5, KRAS, LMAN2, MBOAT2, MED20, MSH5, NLRP3, NPY, PPP2CA, RBBP4, RPL13A, RPS2, SF3A1, SLC1A5, SYVN1, TACO1, TCEA1, UBE2D3, ZFP36

Column: 427_2023_709_MOESM4_ESM.xlsx-KLF4_Targets_Enrichment-Unnamed_137
Caption: goal, we first performed enrichment analyses on the lists of the known targets of **4**  Supplemental data file 4. GO analyses of TFs KLF4, MITF, NR3C1, and SOX2. (XLSX 2673 kb)
Genes (36): ANAPC5, BCAP31, CENPA, CLSTN1, E2F1, FKBP1A, FKBP5, GFRA4, GNA11, GSTP1, HES1, HIPK1, ITGB3BP, KLC1, LAMTOR2, LEF1, LIG1, MAD1L1, MIB2, NCBP2, PABPC1, PCNA, PMS2, PPP1CA, PPP2CB, PRKAA1, RAB31, RPL18, RPS3A, SF3A2, SLC17A5, TBC1D17, TBC1D7, TXNL4A, UBE2D1, UBE2D3

Column: 427_2023_709_MOESM4_ESM.xlsx-KLF4_Targets_Enrichment-Unnamed_138
Caption: goal, we first performed enrichment analyses on the lists of the known targets of **4**  Supplemental data file 4. GO analyses of TFs KLF4, MITF, NR3C1, and SOX2. (XLSX 2673 kb)
Genes (36): ADCY4, ADCY7, AJUBA, CCT7, CD59, CDC37L1, CUL3, DCTN2, ETS2, FARP1, FOS, GTF2H1, HAS2, ITGA2, LIN7B, MYCN, NCAM1, NOTCH2, NRAS, PARK7, PIKFYVE, PLIN3, POU4F1, PPARA, PSMC5, PTPN12, RGMA, RICTOR, ROCK1, RPL12, RPP38, RPS8, SDCCAG8, TAF6, TBC1D15, UBE2D1

Column: 427_2023_709_MOESM4_ESM.xlsx-KLF4_Targets_Enrichment-Unnamed_139
Caption: goal, we first performed enrichment analyses on the lists of the known targets of **4**  Supplemental data file 4. GO analyses of TFs KLF4, MITF, NR3C1, and SOX2. (XLSX 2673 kb)
Genes (36): ABI2, ADCY4, AP1M1, CHML, COL6A2, DYNLL1, ETS2, FBXO21, FGF3, FKBP1A, GGA3, GIT2, GTF2H5, H2BC11, LAMTOR1, MAD1L1, MAPKAPK3, MCPH1, MFN2, MYH9, NOTCH3, NUP160, RNMT, RPL13A, RPL17, RPS5, RPS9, SC5D, SKI, SLC1A5, SRC, TANK, TATDN2, TBL1X, VAPA, WNT8A

Column: 427_2023_709_MOESM4_ESM.xlsx-KLF4_Targets_Enrichment-Unnamed_140
Caption: goal, we first performed enrichment analyses on the lists of the known targets of **4**  Supplemental data file 4. GO analyses of TFs KLF4, MITF, NR3C1, and SOX2. (XLSX 2673 kb)
Genes (36): ADCY7, ADM2, ANAPC2, ANKRD28, ARHGAP12, CCNE1, CLCN6, COL6A1, ETNK2, FYN, GFRA1, GNAI3, KIF2C, KLC1, LRPPRC, MAP2K3, MAPK7, MTX1, NEURL1B, NUDT21, PPP1CB, RAB1A, RAB43, RAD23B, RNASEH2A, ROCK2, RPL12, RPS2, SEC11A, SLIT2, SNRPN, SSNA1, STX4, STX8, TATDN2, ZNF585A

Column: 427_2023_709_MOESM4_ESM.xlsx-KLF4_Targets_Enrichment-Unnamed_141
Caption: goal, we first performed enrichment analyses on the lists of the known targets of **4**  Supplemental data file 4. GO analyses of TFs KLF4, MITF, NR3C1, and SOX2. (XLSX 2673 kb)
Genes (34): ABI1, ADCY3, CCNA2, CKB, CSK, CXCR4, DYNC1I2, GLB1, H2BC13, HSPA8, IGFBP2, LEFTY2, LIN7B, LMAN1, LY6G6C, MAP2K3, MYH9, NOTCH1, PCDH7, PLD2, POFUT2, POLR2A, POU4F2, PSMC5, PSMD14, PYCARD, RPS15A, RPS3A, RPS8, RPS9, SUZ12, UGGT1, USP10, VAMP4

Column: 427_2023_709_MOESM4_ESM.xlsx-KLF4_Targets_Enrichment-Unnamed_142
Caption: goal, we first performed enrichment analyses on the lists of the known targets of **4**  Supplemental data file 4. GO analyses of TFs KLF4, MITF, NR3C1, and SOX2. (XLSX 2673 kb)
Genes (35): ANAPC7, ARHGAP22, CARM1, CRIP2, CXCR4, DIMT1, E2F4, EIF4B, ETF1, FYN, GATAD2A, GFRA2, H2AC14, KMT2A, MASP2, MAX, MEF2D, MIS12, MYO9B, NEURL1, NRAS, NTF3, NUP160, PAFAH1B3, PCNA, PPM1A, PPP1CC, RPS9, SPCS2, TRAPPC1, TUBB3, UBAP1, UCP2, WWOX, YKT6

Column: 427_2023_709_MOESM4_ESM.xlsx-KLF4_Targets_Enrichment-Unnamed_143
Caption: goal, we first performed enrichment analyses on the lists of the known targets of **4**  Supplemental data file 4. GO analyses of TFs KLF4, MITF, NR3C1, and SOX2. (XLSX 2673 kb)
Genes (34): ADTRP, ANAPC7, ARHGAP12, CBFB, CBL, CD55, CDC42BPB, CENPA, CHMP7, CTNNB1, DCTN2, FBXW4, FGF8, GFRA4, HAS3, HIPK2, ITGA5, KLC4, LEFTY2, NPM1, PAK4, PHF5A, PNPLA3, POLR2D, PROKR2, RELN, RPL19, RPS5, RPS8, RPSA, SYT1, TCEA1, TUBB2A, TUBGCP2

Column: 427_2023_709_MOESM4_ESM.xlsx-KLF4_Targets_Enrichment-Unnamed_144
Caption: goal, we first performed enrichment analyses on the lists of the known targets of **4**  Supplemental data file 4. GO analyses of TFs KLF4, MITF, NR3C1, and SOX2. (XLSX 2673 kb)
Genes (34): ADCY7, AURKB, BAIAP2, CCT4, CNNM3, CTNNB1, DDAH2, DLX5, ERBB2, FARP2, GGA3, GPD1L, GTF2F1, HAS2, NFIA, NUP160, PABPC1, PLD2, PPM1G, RANBP2, RGMA, RPS5, RPS8, RXRA, SH2B3, SKI, SLC39A4, SRC, STIP1, THOC1, TIGAR, TRAPPC4, USP8, VAMP3

Column: 427_2023_709_MOESM4_ESM.xlsx-KLF4_Targets_Enrichment-Unnamed_145
Caption: goal, we first performed enrichment analyses on the lists of the known targets of **4**  Supplemental data file 4. GO analyses of TFs KLF4, MITF, NR3C1, and SOX2. (XLSX 2673 kb)
Genes (34): AP2M1, AP2S1, ARHGAP22, CDC42, CDKN2A, CHMP5, COL6A2, CTNNAL1, DLL1, GTF2F2, HSPE1, IL6ST, JAM2, MAX, NFIB, NOP56, NTF3, ORC5, PKN2, PNPLA2, PPP2CA, PSMC5, RPS15A, RPS5, RPS9, RPSA, SC5D, SOS1, SPAG9, SSNA1, STK38, SUZ12, TRAF6, TRAPPC5

Column: 427_2023_709_MOESM4_ESM.xlsx-KLF4_Targets_Enrichment-Unnamed_146
Caption: goal, we first performed enrichment analyses on the lists of the known targets of **4**  Supplemental data file 4. GO analyses of TFs KLF4, MITF, NR3C1, and SOX2. (XLSX 2673 kb)
Genes (32): ABL1, AP2S1, CASP8AP2, CCNB1, CD55, CISH, CKB, COL6A1, DEF6, DOCK1, GPC1, IRF1, KLC4, KPNA1, LIMK1, LRP6, MTX1, NFYB, NOTCH4, PDIA5, POLR2E, PPP2CA, PPP2CB, RAB1A, RAF1, RPL22L1, RPSA, RYBP, SH2B2, TRAPPC8, VPS4A, ZCRB1

Column: 427_2023_709_MOESM4_ESM.xlsx-KLF4_Targets_Enrichment-Unnamed_147
Caption: goal, we first performed enrichment analyses on the lists of the known targets of **4**  Supplemental data file 4. GO analyses of TFs KLF4, MITF, NR3C1, and SOX2. (XLSX 2673 kb)
Genes (34): ADAM17, BIRC5, CDC42, CEPT1, CRB3, CTNNA1, CYB5A, DLL4, DVL2, DYNC1H1, DYNC1I2, EEF1A1, FAM8A1, FBXW8, FMNL1, FOXO6, FZR1, GAD1, GALNT1, GSC, GTF2F1, HNRNPA2B1, IFNAR2, LAMB1, MFN2, MIS12, MYH9, ORC6, PDIA5, RPA3, SCN4B, SH2B1, STIP1, SYNJ2

Column: 427_2023_709_MOESM4_ESM.xlsx-KLF4_Targets_Enrichment-Unnamed_148
Caption: goal, we first performed enrichment analyses on the lists of the known targets of **4**  Supplemental data file 4. GO analyses of TFs KLF4, MITF, NR3C1, and SOX2. (XLSX 2673 kb)
Genes (33): ABI2, ABL2, ADAM23, AP2B1, CENPA, COPS6, CSNK1G2, DCTN2, DLL4, DOHH, EEF1A1, ELMO1, ETF1, FOXO3, HSPA1A, IGFBP5, LMAN1, MAP2K3, MAPKAPK3, MBTPS1, NFYC, NPM1, PTK2B, PUS7, RBBP4, RICTOR, ROCK1, RPL15, SLC16A1, STK38, TCEA1, TMBIM6, UBB

Column: 427_2023_709_MOESM4_ESM.xlsx-KLF4_Targets_Enrichment-Unnamed_149
Caption: goal, we first performed enrichment analyses on the lists of the known targets of **4**  Supplemental data file 4. GO analyses of TFs KLF4, MITF, NR3C1, and SOX2. (XLSX 2673 kb)
Genes (34): ABI1, ABL1, AP2S1, ATAD2, AURKB, CCNE2, CDKN2A, CNIH1, CTNNB1, EIF1AX, F12, GNA13, GTF2F2, IGFALS, ITGA5, KLF4, KRABD3, LY6E, MAPK9, MAPKAPK3, MBD6, NUP188, POLD1, RICTOR, RNMT, RPS2, RPS9, SLC25A5, SRC, SRGAP2, STAT6, TPR, TUBB4B, ZFP28

Column: 427_2023_709_MOESM4_ESM.xlsx-KLF4_Targets_Enrichment-Unnamed_150
Caption: goal, we first performed enrichment analyses on the lists of the known targets of **4**  Supplemental data file 4. GO analyses of TFs KLF4, MITF, NR3C1, and SOX2. (XLSX 2673 kb)
Genes (34): ACVR2B, AGRP, CCNE1, CCNE2, CDKN2A, CKB, COMT, COPS5, CTNNA1, DVL2, E2F1, ECT2, FTSJ3, GAD2, GART, GFER, H2BC3, HLX, HSPA1A, IDI1, MAPK9, PABPC1, PCDH7, PKN2, PPP2CA, ROCK2, RPL18, RPS8, SOCS3, STAT6, STX16, TPM4, TXNRD1, UBC

Column: 427_2023_709_MOESM4_ESM.xlsx-KLF4_Targets_Enrichment-Unnamed_151
Caption: goal, we first performed enrichment analyses on the lists of the known targets of **4**  Supplemental data file 4. GO analyses of TFs KLF4, MITF, NR3C1, and SOX2. (XLSX 2673 kb)
Genes (34): ABL1, ABL2, ACTG1, ANAPC7, BCL2L11, CBFB, CCNE1, CDK11B, CFC1, CHMP2A, CSK, GAPDH, GPC1, GPS1, GTF2H1, LAMTOR1, LAMTOR2, LDLR, MEF2D, NRAS, NUP43, PPP2CB, PTGES2, RAF1, RPL15, SOS1, SPCS2, SRC, SRGAP1, SRP19, TBL1XR1, THOC6, USP3, VEGFC

Column: 427_2023_709_MOESM4_ESM.xlsx-KLF4_Targets_Enrichment-Unnamed_152
Caption: goal, we first performed enrichment analyses on the lists of the known targets of **4**  Supplemental data file 4. GO analyses of TFs KLF4, MITF, NR3C1, and SOX2. (XLSX 2673 kb)
Genes (34): ANKRD28, AP2S1, ARHGAP28, CABLES2, COL4A6, COPS8, DOCK1, E2F4, EIF3I, ESYT1, FYN, FZR1, HIPK1, KLF5, LAMA1, LAMTOR1, MCRS1, MOBP, NUP188, PPIA, PPP1CA, PRPF4, PTMA, PYCARD, RPL19, RPS2, RPS5, RPS8, RXRA, SHC1, SRGAP2, TBL1XR1, VPS4B, YKT6

Column: 427_2023_709_MOESM4_ESM.xlsx-KLF4_Targets_Enrichment-Unnamed_153
Caption: goal, we first performed enrichment analyses on the lists of the known targets of **4**  Supplemental data file 4. GO analyses of TFs KLF4, MITF, NR3C1, and SOX2. (XLSX 2673 kb)
Genes (34): ACBD3, ANAPC5, ARHGAP27, CARM1, CENPT, COL4A6, CTNNA1, CUL7, DCTN4, E2F5, EBNA1BP2, ECT2, GGT1, HLA-DQB1, HNRNPA1, KCNH8, POU4F1, RPL12, SCN4B, SKI, SLC16A1, SOD1, TBL1X, TNFRSF11A, TOMM70, TPR, TRAPPC10, TUBA3C, UBE2C, UBE2D3, USP2, VIM, WNT11, ZFP28

Column: 427_2023_709_MOESM4_ESM.xlsx-KLF4_Targets_Enrichment-Unnamed_154
Caption: goal, we first performed enrichment analyses on the lists of the known targets of **4**  Supplemental data file 4. GO analyses of TFs KLF4, MITF, NR3C1, and SOX2. (XLSX 2673 kb)
Genes (34): ANAPC5, AP2M1, ARHGAP26, CENPT, CNIH3, CTNNB1, EIF3J, FARP2, FKBP4, GNA11, GTF2H5, HAUS8, HNRNPUL1, IGFBP2, KCNB1, NDUFB7, NEK7, P2RX7, POLR2I, PTK2B, RBMX, ROCK1, RPL18, RPL36A, RPS5, SLC1A5, SMYD2, SRGAP1, SYVN1, TSG101, UBE2D1, VPS4A, WEE1, ZNF692

Column: 427_2023_709_MOESM4_ESM.xlsx-KLF4_Targets_Enrichment-Unnamed_155
Caption: goal, we first performed enrichment analyses on the lists of the known targets of **4**  Supplemental data file 4. GO analyses of TFs KLF4, MITF, NR3C1, and SOX2. (XLSX 2673 kb)
Genes (34): AJUBA, ARHGAP28, ARHGAP33, CENPU, CXCR4, EEF1B2, ERBB2, FBXO15, FKBP4, FOXO3, GNPDA1, HSPA2, KLHL2, KRAS, LEFTY2, LRPPRC, MEF2D, MGAT4B, NEDD8, PIKFYVE, PRPF3, PSMD14, RAB5A, RANBP2, RBBP4, RNMT, RPSA, SH3GL2, STAT6, STEAP3, TJP2, TPK1, UHRF1, ZKSCAN3

Column: 427_2023_709_MOESM4_ESM.xlsx-KLF4_Targets_Enrichment-Unnamed_156
Caption: goal, we first performed enrichment analyses on the lists of the known targets of **4**  Supplemental data file 4. GO analyses of TFs KLF4, MITF, NR3C1, and SOX2. (XLSX 2673 kb)
Genes (33): ABL1, AJUBA, ANAPC2, ARHGAP27, CBL, CDK4, CENPU, CRMP1, E2F1, FARP1, INSM1, KPNA1, MDH2, MEF2D, NFIA, NSFL1C, PICALM, POLD1, POU4F2, RASGRP2, RICTOR, ROCK2, RPSA, SH2B3, SHC1, SLC20A1, SRSF3, TACO1, TOMM7, UBE2G1, WEE1, ZCRB1, ZFP36

Column: 427_2023_709_MOESM4_ESM.xlsx-KLF4_Targets_Enrichment-Unnamed_157
Caption: goal, we first performed enrichment analyses on the lists of the known targets of **4**  Supplemental data file 4. GO analyses of TFs KLF4, MITF, NR3C1, and SOX2. (XLSX 2673 kb)
Genes (33): AGK, ANAPC2, ARHGAP26, ARHGAP30, BABAM2, CDK2, CTNNA1, DOHH, DYNC1H1, E2F1, EIF3E, FBXW2, FKBP5, FYN, GATAD2A, GGA2, GPS1, GTF2F1, H2AC7, NTN1, PAK4, PDE10A, PPIH, PTF1A, PXN, RASGRP1, SH3GL1, SRC, UBE2D3, WASF2, WWOX, YWHAB, ZNF426

Column: 427_2023_709_MOESM4_ESM.xlsx-KLF4_Targets_Enrichment-Unnamed_158
Caption: goal, we first performed enrichment analyses on the lists of the known targets of **4**  Supplemental data file 4. GO analyses of TFs KLF4, MITF, NR3C1, and SOX2. (XLSX 2673 kb)
Genes (33): ARHGAP33, CDC42, CDK1, COX19, CSK, CSNK1A1, CYTH3, DIAPH3, EPS15, FKBP5, FOXA3, GSTP1, GTF2F2, HIPK2, IFNAR2, ITPR3, LAMA1, MOCOS, NFIB, NPM1, NUP43, P2RX2, PPP6C, RPL19, SLC38A9, SRSF5, STAT6, TOMM6, TUBA4A, UBE2D1, UBE2G2, ZFP36L2, ZNF205

Column: 427_2023_709_MOESM4_ESM.xlsx-KLF4_Targets_Enrichment-Unnamed_159
Caption: goal, we first performed enrichment analyses on the lists of the known targets of **4**  Supplemental data file 4. GO analyses of TFs KLF4, MITF, NR3C1, and SOX2. (XLSX 2673 kb)
Genes (31): AP1G2, CCT7, CDKN2C, CHMP2A, COX19, CUL7, E2F4, FARP2, FOXO3, HES1, KIF26B, LEF1, LMAN1, LRPPRC, MAP2K3, MSH6, NRAS, NSFL1C, PEX12, PLXNB1, RPL12, RPP25, SCD, SH2B2, SKI, SOCS2, TPST2, TXNL4A, WNT7B, YEATS4, ZNF664

Column: 427_2023_709_MOESM4_ESM.xlsx-KLF4_Targets_Enrichment-Unnamed_160
Caption: goal, we first performed enrichment analyses on the lists of the known targets of **4**  Supplemental data file 4. GO analyses of TFs KLF4, MITF, NR3C1, and SOX2. (XLSX 2673 kb)
Genes (31): ARHGAP30, BAK1, CAPZA2, CDKN2A, CTH, CUL7, E2F5, EPS15, ESRRA, GGA3, GNMT, HTT, NDE1, NHERF1, NOTCH1, NUDT21, NUP160, PICALM, PRDM1, RAB31, RPL36A, RPS15A, RPS9, SRSF7, SUZ12, TPST2, TUBB4B, UBE2N, WWOX, YWHAQ, ZNF566

Column: 427_2023_709_MOESM4_ESM.xlsx-KLF4_Targets_Enrichment-Unnamed_161
Caption: goal, we first performed enrichment analyses on the lists of the known targets of **4**  Supplemental data file 4. GO analyses of TFs KLF4, MITF, NR3C1, and SOX2. (XLSX 2673 kb)
Genes (31): ABLIM2, ALS2CL, AP1G1, APOC1, CCND2, CD9, CENPT, CXCR4, DDX5, DIAPH3, DMRT1, FABP3, FANCI, H2AC6, ITGB1, MNAT1, MSH2, NDE1, NOTCH1, NQO1, PEX13, PSMC5, PSMD14, RAB35, RPS8, SLC25A25, SLC3A2, SOCS3, SYVN1, UBB, VEGFC

Column: 427_2023_709_MOESM4_ESM.xlsx-KLF4_Targets_Enrichment-Unnamed_162
Caption: goal, we first performed enrichment analyses on the lists of the known targets of **4**  Supplemental data file 4. GO analyses of TFs KLF4, MITF, NR3C1, and SOX2. (XLSX 2673 kb)
Genes (30): ACKR3, ANAPC5, BRPF3, CRMP1, EGLN2, FCHO1, FKBP9, GPR4, H2AC4, HIPK2, HSP90AB1, HSPD1, KCNH8, LAMB1, PLXNB1, PSMC5, PSMD14, PTPN6, RAD9A, RANBP2, RBM39, RELN, RPA1, RYBP, SCD5, SESN3, SHC1, SNAP29, STIP1, TPR

Column: 427_2023_709_MOESM4_ESM.xlsx-KLF4_Targets_Enrichment-Unnamed_163
Caption: goal, we first performed enrichment analyses on the lists of the known targets of **4**  Supplemental data file 4. GO analyses of TFs KLF4, MITF, NR3C1, and SOX2. (XLSX 2673 kb)
Genes (31): AGBL5, BCAR1, CCND1, CDC42, CDKN2A, CENPU, CUL3, DEF6, FKBP4, IGFALS, LIMK1, LMAN2, MAPK7, MYO9B, NMNAT1, NOP2, NTN1, PICALM, PRKCSH, PTPN12, RPA3, RPS5, RPS9, SHC1, SPRY1, STK38, TUBB4B, UBC, WRAP53, YWHAG, ZFP69

Column: 427_2023_709_MOESM4_ESM.xlsx-KLF4_Targets_Enrichment-Unnamed_164
Caption: goal, we first performed enrichment analyses on the lists of the known targets of **4**  Supplemental data file 4. GO analyses of TFs KLF4, MITF, NR3C1, and SOX2. (XLSX 2673 kb)
Genes (29): ABLIM3, ANAPC2, AP1M1, AP2B1, BAG1, CDC42, CDK11B, CNOT7, CRLF1, CUL3, DIDO1, DYNC1H1, EIF1AX, ETNK2, FCHO2, GATAD2A, HIGD1A, ITGB1, LY6H, MPZ, NUP160, PDE4DIP, PPP2CB, PSMC5, RPSA, TCEA1, TXNRD2, YWHAB, YWHAH

Column: 427_2023_709_MOESM4_ESM.xlsx-KLF4_Targets_Enrichment-Unnamed_165
Caption: goal, we first performed enrichment analyses on the lists of the known targets of **4**  Supplemental data file 4. GO analyses of TFs KLF4, MITF, NR3C1, and SOX2. (XLSX 2673 kb)
Genes (29): ACTR3, ATP1B3, BAD, BAIAP2, CDC42BPB, CDK5, CDKN2C, CTNNB1, DOCK8, GPC1, GSK3B, HIGD1A, HSP90AB1, KL, LY6E, MAD2L2, NOTCH2, NPAS2, NRAS, PFKP, PSMC5, RPL22L1, RPS8, SKI, SPSB1, UBC, VPS52, ZFP36L1, ZNF205

Column: 427_2023_709_MOESM4_ESM.xlsx-KLF4_Targets_Enrichment-Unnamed_166
Caption: goal, we first performed enrichment analyses on the lists of the known targets of **4**  Supplemental data file 4. GO analyses of TFs KLF4, MITF, NR3C1, and SOX2. (XLSX 2673 kb)
Genes (28): ACTR2, AGRP, AP2S1, CDK4, CDKN2A, CENPF, ERBB2, HSP90AB1, KCTD20, KLHDC3, KRT19, LAMB2, NOTCH3, NPAS2, NUP160, PLCD3, PMAIP1, PRKCSH, RAB5B, REST, RPS15A, RPS5, SOD2, TNFAIP1, TTLL4, UBB, ZCRB1, ZNF688

Column: 427_2023_709_MOESM4_ESM.xlsx-KLF4_Targets_Enrichment-Unnamed_167
Caption: goal, we first performed enrichment analyses on the lists of the known targets of **4**  Supplemental data file 4. GO analyses of TFs KLF4, MITF, NR3C1, and SOX2. (XLSX 2673 kb)
Genes (27): ABI2, ABLIM2, AP2S1, BMF, CPSF6, CUL7, ERBB2, GTF2F1, H2AC14, HSP90AA1, KRT18, LAMTOR2, NDE1, NUP160, PITX2, PLCD1, PSMC5, PTPN14, RHEB, RND2, SLC26A2, STAT2, STIP1, TPR, TTLL3, UBQLN1, YWHAB

Column: 427_2023_709_MOESM4_ESM.xlsx-KLF4_Targets_Enrichment-Unnamed_168
Caption: goal, we first performed enrichment analyses on the lists of the known targets of **4**  Supplemental data file 4. GO analyses of TFs KLF4, MITF, NR3C1, and SOX2. (XLSX 2673 kb)
Genes (28): ABI1, ATP1B1, BAG4, CENPH, CNOT2, DOCK8, E2F1, FYN, GINS3, KRT17, LAMTOR1, LMNB1, MAN1C1, MCM10, NAA30, PPP1CA, RAB5C, RELN, RNASEH2A, STIP1, TGFB1, TTLL1, UBC, VKORC1L1, WEE1, WNT7B, YARS1, ZNF566

Column: 427_2023_709_MOESM4_ESM.xlsx-KLF4_Targets_Enrichment-Unnamed_169
Caption: goal, we first performed enrichment analyses on the lists of the known targets of **4**  Supplemental data file 4. GO analyses of TFs KLF4, MITF, NR3C1, and SOX2. (XLSX 2673 kb)
Genes (28): ABI2, ANAPC7, BAG4, CAPZA2, CDK2, CENPH, CLSTN1, CTNNB1, CUL3, FBXL18, FOXM1, GTF2F2, HSPA8, MAPK7, MVB12A, NCAM1, NOTCH1, PTK2B, RPSA, SMAD3, SYT1, TNFAIP1, TXNRD1, UBB, VPS37C, WT1, YWHAQ, ZFP28

Column: 427_2023_709_MOESM4_ESM.xlsx-KLF4_Targets_Enrichment-Unnamed_170
Caption: goal, we first performed enrichment analyses on the lists of the known targets of **4**  Supplemental data file 4. GO analyses of TFs KLF4, MITF, NR3C1, and SOX2. (XLSX 2673 kb)
Genes (29): ABLIM3, ACKR3, ADAM17, ADM2, APOA1, ARL2, BAG1, CDK1, CKS1B, COPG2, CPSF6, CTNNB1, E2F4, EFHD2, GTF2F1, HMGA1, MSX2, NOP16, PPP1CB, RND2, RPA3, RPL15, SHC1, SPRY2, STX4, TUBB4B, UBB, VEGFC, ZNF692

Column: 427_2023_709_MOESM4_ESM.xlsx-KLF4_Targets_Enrichment-Unnamed_171
Caption: goal, we first performed enrichment analyses on the lists of the known targets of **4**  Supplemental data file 4. GO analyses of TFs KLF4, MITF, NR3C1, and SOX2. (XLSX 2673 kb)
Genes (27): ABI1, ASNS, BAG1, CD59, CDK11B, CENPL, COPG1, CPSF1, CUL3, GPC1, GTF2F2, HNRNPA1, KLHL21, LAMB1, LMNB1, NCK2, PKN2, PPP1CC, PTPN6, RPS2, STEAP3, TBL1XR1, TPR, UAP1, USP2, VPS37A, ZNF777

Column: 427_2023_709_MOESM4_ESM.xlsx-KLF4_Targets_Enrichment-Unnamed_172
Caption: goal, we first performed enrichment analyses on the lists of the known targets of **4**  Supplemental data file 4. GO analyses of TFs KLF4, MITF, NR3C1, and SOX2. (XLSX 2673 kb)
Genes (29): CENPL, CENPP, CHML, COPG1, EEF1A1, EIF2S1, ELMO1, ERBB2, FBXO44, FUS, GTF2F1, MAPK6, MPC1, MZT1, NOTCH4, PML, PPP6C, PTPN6, RPL22L1, SLIT2, SP7, TACO1, TBCD, TPR, TTLL8, UBC, VPS37B, YWHAG, YWHAQ

Column: 427_2023_709_MOESM4_ESM.xlsx-KLF4_Targets_Enrichment-Unnamed_173
Caption: goal, we first performed enrichment analyses on the lists of the known targets of **4**  Supplemental data file 4. GO analyses of TFs KLF4, MITF, NR3C1, and SOX2. (XLSX 2673 kb)
Genes (29): ALYREF, AP2S1, ASNS, BCAR1, CENPF, CENPQ, CTNNB1, EFHD2, FOXO6, GTF2F2, LDLR, MASP2, MPC2, NCK1, NLRP3, NR4A1, PKN2, PNPLA2, PRPF4, PTF1A, RPL18, SOCS2, SPRY1, SRSF10, UBC, UBE2D3, YWHAQ, YWHAZ, ZNF655

Column: 427_2023_709_MOESM4_ESM.xlsx-KLF4_Targets_Enrichment-Unnamed_174
Caption: goal, we first performed enrichment analyses on the lists of the known targets of **4**  Supplemental data file 4. GO analyses of TFs KLF4, MITF, NR3C1, and SOX2. (XLSX 2673 kb)
Genes (29): BCAR1, CPSF3, DPAGT1, EIF2S2, EPN1, FGF18, FYN, HNRNPUL1, HSPA1A, ITPR3, KRAS, LAMTOR2, MAP4K4, MNAT1, MSH2, NCK2, NLRP3, NUDT16, NUP62, PSMC5, RPL19, SLC38A9, SOCS3, SPC25, UBE2D1, UBE2V1, YKT6, YWHAH, ZNF335

Column: 427_2023_709_MOESM4_ESM.xlsx-KLF4_Targets_Enrichment-Unnamed_175
Caption: goal, we first performed enrichment analyses on the lists of the known targets of **4**  Supplemental data file 4. GO analyses of TFs KLF4, MITF, NR3C1, and SOX2. (XLSX 2673 kb)
Genes (25): ACTR3, ALS2, AMDHD2, CASP8AP2, CCNE2, CDK1, CNOT8, COX14, EPS15, FKBP4, FOXA3, GPR84, LAMTOR1, LSM1, NCAM1, NR4A2, PAK4, PMEPA1, RAB3C, RPS9, SLC38A9, TBL1XR1, WEE1, YEATS4, YWHAG

Column: 427_2023_709_MOESM4_ESM.xlsx-KLF4_Targets_Enrichment-Unnamed_176
Caption: goal, we first performed enrichment analyses on the lists of the known targets of **4**  Supplemental data file 4. GO analyses of TFs KLF4, MITF, NR3C1, and SOX2. (XLSX 2673 kb)
Genes (25): BHLHE40, CCNE1, CD55, CENPH, CENPP, CNOT10, COX14, DGAT1, DNAJC6, FARP2, FOXO3, MAP2K7, MNAT1, MYBL2, NAB2, NCK1, NQO1, NUP188, PLEKHG3, PPIA, PRDM1, RAD9A, RPL15, SRSF3, TPR

Column: 427_2023_709_MOESM4_ESM.xlsx-KLF4_Targets_Enrichment-Unnamed_177
Caption: goal, we first performed enrichment analyses on the lists of the known targets of **4**  Supplemental data file 4. GO analyses of TFs KLF4, MITF, NR3C1, and SOX2. (XLSX 2673 kb)
Genes (25): ACTR2, CBX8, CCND2, CDK2, CENPQ, CLSTN1, CYP4F22, DYNC1H1, FBXO27, FGFR4, ISCU, LIMK1, LSM4, MAP2K7, NAE1, POLE, PTEN, RPA3, RPS2, RPS8, SLC16A1, SRSF5, TBC1D7, TBL1XR1, YWHAH

Column: 427_2023_709_MOESM4_ESM.xlsx-KLF4_Targets_Enrichment-Unnamed_178
Caption: goal, we first performed enrichment analyses on the lists of the known targets of **4**  Supplemental data file 4. GO analyses of TFs KLF4, MITF, NR3C1, and SOX2. (XLSX 2673 kb)
Genes (25): ACTR3, CBX8, CCL27, CDC73, CENPL, DDX5, GPT2, GRSF1, H2BC3, HSPA9, KAT6A, KLC1, LSM3, MPDU1, MSI1, MYH9, MYO9B, PLEKHG4, PTGES2, RAB3D, SESN3, SLIT2, SSB, UBE2N, YWHAG

Column: 427_2023_709_MOESM4_ESM.xlsx-KLF4_Targets_Enrichment-Unnamed_179
Caption: goal, we first performed enrichment analyses on the lists of the known targets of **4**  Supplemental data file 4. GO analyses of TFs KLF4, MITF, NR3C1, and SOX2. (XLSX 2673 kb)
Genes (25): ANAPC5, ARHGAP39, ARHGEF10, CCND1, CDK1, CDKN2A, CHMP7, DNMT3L, EIF2B5, FAM13B, FGFR3, HSPA8, HSPA9, LAMB1, LSM2, NCAPD2, PLEKHG3, RAP1B, RPL18, RPS5, SORT1, SRSF7, TSG101, UBE2D3, YWHAH

Column: 427_2023_709_MOESM4_ESM.xlsx-KLF4_Targets_Enrichment-Unnamed_180
Caption: goal, we first performed enrichment analyses on the lists of the known targets of **4**  Supplemental data file 4. GO analyses of TFs KLF4, MITF, NR3C1, and SOX2. (XLSX 2673 kb)
Genes (25): ACTR2, ANKRD28, AP2B1, ARHGAP35, CENPP, CHMP5, CNBP, CNOT7, DGKA, GSK3B, HSP90AA1, HSPA8, IPMK, KLHDC3, MNAT1, MPZ, NOTCH2, PSMD14, RAD51AP1, RPL19, SIN3B, SUN2, TRAPPC10, UBE2D1, ZNF799

Column: 427_2023_709_MOESM4_ESM.xlsx-KLF4_Targets_Enrichment-Unnamed_181
Caption: goal, we first performed enrichment analyses on the lists of the known targets of **4**  Supplemental data file 4. GO analyses of TFs KLF4, MITF, NR3C1, and SOX2. (XLSX 2673 kb)
Genes (25): ACTG1, ANAPC2, BNIP3, BRWD1, CBX4, CENPQ, CNOT2, CUL3, DIO3, DNMT3B, GALNT1, HSP90AA1, KLHDC3, NAB2, NOTCH3, PAK4, PLEKHG2, PLEKHG4, PORCN, PSMC5, RAB1A, TRAPPC1, TTF2, YWHAB, ZNF205

Column: 427_2023_709_MOESM4_ESM.xlsx-KLF4_Targets_Enrichment-Unnamed_182
Caption: goal, we first performed enrichment analyses on the lists of the known targets of **4**  Supplemental data file 4. GO analyses of TFs KLF4, MITF, NR3C1, and SOX2. (XLSX 2673 kb)
Genes (25): AP2B1, ARHGEF10, BAG4, CBX4, CNOT8, DCTN2, FARP2, FKBP5, HSPA4, HUWE1, ITPR3, MXD4, NKX3-2, NOTCH1, PARK7, PIPOX, PKN2, PPP1R12A, PTEN, RAN, SALL1, SUN1, TRAPPC4, UBE2D3, ZNF688

Column: 427_2023_709_MOESM4_ESM.xlsx-KLF4_Targets_Enrichment-Unnamed_183
Caption: goal, we first performed enrichment analyses on the lists of the known targets of **4**  Supplemental data file 4. GO analyses of TFs KLF4, MITF, NR3C1, and SOX2. (XLSX 2673 kb)
Genes (24): ADRB1, CLSTN1, DST, FBXO21, GFPT2, HSP90AA1, HSPA4, HSPE1, MNAT1, MPZ, NOTCH2, PITX2, PPP1R12A, PSIP1, PSMD14, RAB10, RPL22L1, RPSA, SCD5, SPC25, SRC, TKFC, UBE2C, YWHAB

Column: 427_2023_709_MOESM4_ESM.xlsx-KLF4_Targets_Enrichment-Unnamed_184
Caption: goal, we first performed enrichment analyses on the lists of the known targets of **4**  Supplemental data file 4. GO analyses of TFs KLF4, MITF, NR3C1, and SOX2. (XLSX 2673 kb)
Genes (22): ATN1, BCL2L11, CASP9, CBX2, COX19, GPR84, LIMK1, NOTCH4, NUP133, NVL, NXT1, PLEKHG2, RAB12, RFC4, SALL4, SOD2, TPST2, TRAPPC5, UBE2C, UBE2Z, VPS4B, ZNF566

Column: 427_2023_709_MOESM4_ESM.xlsx-KLF4_Targets_Enrichment-Unnamed_185
Caption: goal, we first performed enrichment analyses on the lists of the known targets of **4**  Supplemental data file 4. GO analyses of TFs KLF4, MITF, NR3C1, and SOX2. (XLSX 2673 kb)
Genes (23): ACLY, ADRB2, ANAPC7, APAF1, CBX2, DCTN4, DOCK8, G3BP1, IDH1, KIF26B, MYO9B, NOTCH3, NRTN, NUP133, NUP160, PLEKHG5, PPP1R12A, RPL7A, SOD1, SRD5A3, TOMM20, UBE2D1, YWHAB

Column: 427_2023_709_MOESM4_ESM.xlsx-KLF4_Targets_Enrichment-Unnamed_186
Caption: goal, we first performed enrichment analyses on the lists of the known targets of **4**  Supplemental data file 4. GO analyses of TFs KLF4, MITF, NR3C1, and SOX2. (XLSX 2673 kb)
Genes (23): AP1G1, ARHGEF17, CAPN1, CAPZA2, CENPF, CSNK1G2, DDX42, DNMT3A, DST, FBXO30, HMGA1, IDH1, LAMB1, MSI2, MSX2, NUP160, PPP2R5B, RAB43, RNASEH2A, TPR, VPS4A, WDR4, ZFP36L1

Column: 427_2023_709_MOESM4_ESM.xlsx-KLF4_Targets_Enrichment-Unnamed_187
Caption: goal, we first performed enrichment analyses on the lists of the known targets of **4**  Supplemental data file 4. GO analyses of TFs KLF4, MITF, NR3C1, and SOX2. (XLSX 2673 kb)
Genes (23): AP2B1, AP2M1, ASNS, CBL, DDX42, DVL2, FBXO31, FGF3, HMGA1, NOTCH1, NUP133, NUP62, PFKFB2, POFUT2, PPP2R5B, RABGGTB, RANGAP1, SLC2A3, TKFC, UBAP1, UBB, USP2, VAPA

Column: 427_2023_709_MOESM4_ESM.xlsx-KLF4_Targets_Enrichment-Unnamed_188
Caption: goal, we first performed enrichment analyses on the lists of the known targets of **4**  Supplemental data file 4. GO analyses of TFs KLF4, MITF, NR3C1, and SOX2. (XLSX 2673 kb)
Genes (23): ABL1, ARHGEF18, ASNS, COPG2, COPS6, CXCL16, CYTH3, HMGA2, HSPB1, KMT2A, LRRFIP1, MASTL, PIK3CB, PLEKHG5, PPM1A, PSMC5, SCD, SH3GL2, SLC26A2, THOC1, TPR, TUBB3, UBB

Column: 427_2023_709_MOESM4_ESM.xlsx-KLF4_Targets_Enrichment-Unnamed_189
Caption: goal, we first performed enrichment analyses on the lists of the known targets of **4**  Supplemental data file 4. GO analyses of TFs KLF4, MITF, NR3C1, and SOX2. (XLSX 2673 kb)
Genes (23): ARAP1, ARHGEF17, CNIH1, COPG1, CTH, EOMES, FCHO1, GTF2F1, HMGA2, HSP90AA1, HSPA2, INSIG1, IRAK2, MAP2K7, MPZ, PKN2, PPP1CB, PSMD14, RRM2B, TRH, UBC, YBX1, YWHAZ

Column: 427_2023_709_MOESM4_ESM.xlsx-KLF4_Targets_Enrichment-Unnamed_190
Caption: goal, we first performed enrichment analyses on the lists of the known targets of **4**  Supplemental data file 4. GO analyses of TFs KLF4, MITF, NR3C1, and SOX2. (XLSX 2673 kb)
Genes (22): ABI1, AK1, AP1M1, CBFB, COPS5, EIF2S2, ELAVL2, FBXW4, FCHO2, G3BP1, GTF2F2, HAUS2, HSPA2, PKD2, PPP1CC, PPP2R5B, RANGAP1, RPL22L1, RPS9, TBP, TFDP2, ZKSCAN3

Column: 427_2023_709_MOESM4_ESM.xlsx-KLF4_Targets_Enrichment-Unnamed_191
Caption: goal, we first performed enrichment analyses on the lists of the known targets of **4**  Supplemental data file 4. GO analyses of TFs KLF4, MITF, NR3C1, and SOX2. (XLSX 2673 kb)
Genes (21): ARHGEF18, CASP9, CDH5, DLX5, EIF2S1, EIF2S2, GSTT2, HAUS1, KRAS, MPDU1, NUP133, POLR1A, PTBP1, SEMA6A, SP3, THOC6, TPR, USP8, VPS52, YWHAZ, ZNF426

Column: 427_2023_709_MOESM4_ESM.xlsx-KLF4_Targets_Enrichment-Unnamed_192
Caption: goal, we first performed enrichment analyses on the lists of the known targets of **4**  Supplemental data file 4. GO analyses of TFs KLF4, MITF, NR3C1, and SOX2. (XLSX 2673 kb)
Genes (21): ARAP1, CCNA2, CKAP4, EIF2S1, GCLC, HAND2, ITPR3, MAX, MSH2, NCBP2, RBM3, RPL7A, RPS8, SLK, TADA3, TRAPPC2L, UBC, UBQLN1, UVRAG, VIM, YARS1

Column: 427_2023_709_MOESM4_ESM.xlsx-KLF4_Targets_Enrichment-Unnamed_193
Caption: goal, we first performed enrichment analyses on the lists of the known targets of **4**  Supplemental data file 4. GO analyses of TFs KLF4, MITF, NR3C1, and SOX2. (XLSX 2673 kb)
Genes (21): ABL1, ALS2, CCNE2, CDK1, CISH, CYP4F22, DBF4, DUSP10, EIF2B5, FGF8, GCLC, GDNF, H2AX, HSPA1A, KL, MAN1C1, NOTCH4, POLR1D, RANGAP1, RPS5, SNRNP70

Column: 427_2023_709_MOESM4_ESM.xlsx-KLF4_Targets_Enrichment-Unnamed_194
Caption: goal, we first performed enrichment analyses on the lists of the known targets of **4**  Supplemental data file 4. GO analyses of TFs KLF4, MITF, NR3C1, and SOX2. (XLSX 2673 kb)
Genes (20): ACP5, BIRC5, CCNE1, CDK4, COPS8, DVL2, ESRRA, FBXW8, GDNF, GFOD1, MVB12A, NOP2, NPAS2, NUP62, RPSA, SALL4, SRD5A3, TFDP2, VPS37C, YWHAZ

Column: 427_2023_709_MOESM4_ESM.xlsx-KLF4_Targets_Enrichment-Unnamed_195
Caption: goal, we first performed enrichment analyses on the lists of the known targets of **4**  Supplemental data file 4. GO analyses of TFs KLF4, MITF, NR3C1, and SOX2. (XLSX 2673 kb)
Genes (20): ADORA1, B3GALT6, BIRC5, CDK4, CKAP4, FOXO6, GALNT1, IGFBP5, NLRP3, OGT, PELP1, POLR1A, POLR1E, POU3F2, PPP2R5B, RHEB, SMAD2, TBL1XR1, UPP1, UQCRH
